Source: Rummagene, which extracts columns of genes from supplementary tables. Genes are given as human symbols even where the study used another organism, and not in the table's order.

Genes (8): CYP51A1, FRMD7, KCNQ3, MOXD1, NRP1, RAP2C, SH3KBP1, TENM3
Column: mmc1.docx-4-Gene

Genes (131): ABCA1, ADAMTS5, ADGRG6, ADRB2, AGTPBP1, AKAP11, AKAP6, ANKRD52, ANXA6, ATP10D, ATP11A, BAIAP2L2, CALCRL, CAMK2G, CBL, CCBE1, CCDC88A, CCN1, CD28, CDH5, CHAC1, CHGB, CRACR2B, CRMP1, CSF1R, CSRP1, CXCR4, CYBB, CYP7A1, DENND1B, DHX29, DMXL1, DNASE2B, DOCK4, DOCK8, EHD4, ENTREP1, FOS, FYB1, GALNT10, GAS7, GCNT1, GHRL, GMFB, GNB4, HOOK3, IFNGR1, IGF1R, IGSF1, IL2RA, IL31RA, INHBA, ITGA9, ITGAV, ITSN1, JMY, KCNJ5, KCNMA1, KIFBP, LIFR, LIPC, LPGAT1, LY86, MAN2A1, MAP3K1, MAPK9, MARCO, MCTP1, MGAT5, MMEL1, NFKBIA, NR4A3, NRK, OSBPL3, PAPLN, PARD3B, PARVB, PLA2G15, PLA2G4A, PLCD1, PLCG2, PLEKHH1, PSEN1, PSTPIP2, PTGS2, PTH2R, PTPN1, PTPN20, PTPN5, PTPRB, PTPRJ, PTPRN, RAB26, RAPGEF2, RASGRF2, RBPJ, RGS2, RHOBTB3, RHOJ, RHOQ, RLN3, RPS6KA3, S100A4, S100A6, SAMD12, SASH1, SCG3, SCN3B, SLC16A7, SLC22A5, SLC23A2, SLC24A4, SLC39A10, SLC4A7, SLC7A5, SNX18, SOCS1, ST6GALNAC1, STAM, STING1, SYK, TAOK1, TBC1D14, TBXAS1, THSD1, THSD4, TIMD4, TLL2, TMEM17, USP53, VSIG4
Column: mmc1.docx-9-Node

Paper: PMC11536000
